Paper: PMC4753385
Gene lists read by software from the paper's tables and supplementary files (Rummagene). Names were converted to human gene symbols, whatever the organism studied; row order is not kept.

Column: main.nxml--Symbol
Caption: 0.05 [4]. A list with the over and under expressed genes is shown in **Table 2**  Over and underexpressed genes in retinoblastoma samplesLOC376745DDX20ANXA4TLK1FABP2SNX2PCSK1AMD1TPMTBFPGCHIST1H1CGOPCORC5LARP3BETAIMPA1TNFRSF10AC9orf78SMARCA2SEC23IPACADSBFLJ22794ATP5BING4HCFC2TRAP1MRTF-BHMOX2KIAA0174CCL7TBCDFLJ11535POLD1ASNA1GAPDSCLDN17TOM1PSCD4HEPHDKC1
Genes (62): AURKC, P2RY11, GDF2, FOXB1, ZEB2, SEMA4F, FSTL1, APOBEC2, KLF2, XBP1, TIMM10, CDC42BPA, CTAG1B, SLC12A4, MT3, CSF3R, LIPA, TRADD, RBSN, NAB2, BAP1, GNRH2, TBXA2R, SYN2, SNAPC2, CCDC6, TRIM17, ZBTB3, SMAD3, VEGFB, MAD2L1, CCR1, PDLIM5, EFNA2, MRPL4, ALDOA, MZF1, CD276, CUL7, MXD4, FGFR3, DNPH1, CNPPD1, BEST2, NDUFV3, NPBWR2, MTA2, LY6E, EPOR, STK32B, IL12RB1, SARDH, CEACAM3, VWA1, DKK3, SUSD2, MEOX1, OAS1, TOP3A, HOXB4, RXRB, GTF3C4

Column: main.nxml--Symbol_1
Genes (36): SNX2, CCL7, ING4, CLDN17, TOM1, POLD1, CYTH4, TLK1, GAPDHS, HMOX2, ORC5, IMPA1, TBCD, SEC23IP, DKC1, H1-2, PGC, HCFC2, DDX20, GOPC, HEPH, CFB, TRAP1, ANXA4, TNFRSF10A, MRTFB, PCSK1, C9orf78, AMD1, ACADSB, FABP2, SMARCA2, TPMT, ACTR3B, GET3, ATP5F1B
